Paper: PMC12763965
Source: Rummagene, which extracts columns of genes from supplementary tables. Genes are given as human symbols even where the study used another organism, and not in the table's order.

Column: 12957_2025_Article_4118.nxml-Table_4-Target_gene
Genes (19): TFAP2B, CHD2, ASF1B, YAP1, FOXO1, KAT6B, STC1, MMP9, VEGFA, SEMA6D, RAB10, MTA1, TOP2A, HMGA2, SOX4, BCL2, FOXK2, KLF4, MAP3K2
